Paper: PMC9375430
Source: Rummagene, which extracts columns of genes from supplementary tables. Genes are given as human symbols even where the study used another organism, and not in the table's order.

Column: 12014_2022_Article_9368.nxml--Gene
Caption: an IPA analysis of DEP according to the prognosis of patients with SFTS (Fig. **2**)  Differentially expressed proteins in SFTS patientsp-valueC1SC6C7C1RC4BC4AC9ITGAMCR1MASP2PROS1PROCSERPIND1A2MF5VWFF9SERPINA1SERPINC1SERPINF2SERPINA5S100A8S100A9APOA1APOE
Genes (25): F5, SERPIND1, C7, PROS1, APOE, SERPINC1, MASP2, S100A9, PROC, C4B, ITGAM, S100A8, APOA1, C1S, A2M, C6, VWF, CR1, C1R, C9, F9, C4A, SERPINF2, SERPINA5, SERPINA1

Column: 12014_2022_9368_MOESM1_ESM.xlsx-Sheet1-Unnamed_3
Caption: proteomics data showed that the three groups were clearly divided into three clusters (Fig. **1**)  Additional file 1: Table S1. Results of serum proteomic analyses among severe fever with thrombocytopenia syndrome severe fever with thrombocytopenia syndrome (SFTS) patients
Genes (1026): RPS26, PTPRJ, GGCT, PRSS8, NR2C2AP, APOD, CLMP, MANBA, TMSB4X, F10, PRDX1, NAPSA, KLK3, MYL12A, CUBN, TKT, ACE2, TBC1D1, ARF5, CILP, SIRPA, OSTF1, PEBP1, ATOX1, GSTP1, ANXA1, MB, IGL, CDH11, NRXN1, FUCA1, TMED9, TIMP1, GSN, RBP1, ART3, SRGN, BST1, CETP, CRYAB, TLN1, PIK3IP1, TALDO1, ACP1, CA2, TPM4, SBSN, IVL, GUSB, ASGR1, EEF1A1, CPB2, AFM, HSPA6, CDC42, RPL12, ASAH1, CTBS, GLIPR2, CD14, LOXHD1, FBP1, PYCARD, ITPR2, BHMT, PODXL, ANG, DCXR, CST6, SERPINB5, AFAP1L2, CD276, C5, F5, PI16, MNDA, AGA, RAB1B, CAPZA1, AHCY, HPR, DDC, MGP, LILRA5, ATP5F1B, PLS3, LOC102724197, MARCKS, RAD23B, C1RL, FTH1, ITLN1, LMOD2, PSMB3, LRG1, VNN1, KRT19, CDSN, AKR1B1, LSM8, DSP, CFH, JAM3, FUCA2, PROM1, CST3, IFT25, PEBP4, WHAMM, ACY1, GPC4, CFL1, YWHAQ, EEF2, PRCP, COL1A2, PPL, RHOA, RPS15A, CHL1, ACTN4, TGM1, APOB, CNDP2, CD44, APOE, IGLL5, NID1, S100A6, CPPED1, CLEC14A, HLA-B, CDH2, CPQ, FREM2, RAC1, CXCL12, NAGA, STOM, QSOX1, HSPB1, A2M, SDC4, ANXA3, HBA1, ASGR2, LUM, POSTN, PVALB, LMAN2, PRDX6, AMY2B, CRYZ, YWHAZ, SELL, HAVCR2, CFHR1, ARPC4-TTLL3, COX5A, TGFBR2, TXNDC17, PRH1, ABHD14B, KRT6B, GLTP, OAF, APOC3, SPRR2A, AGRN, UBC, CPAMD8, RCSD1, HBA2, RAB11B, C4BPB, RPS20, LDHB, CAPG, CTSB, GPNMB, IL18BP, LAP3, SECTM1, PNP, NAV1, URM1, CR1, PRDX5, MAN1A1, ANK3, CNTN1, HSP90B1, MYDGF, CNTFR, TXN, APOBEC3A, SERPINB6, LAMP1, LCP1, C4A, MEX3A, IGFBP7, CPVL, UMOD, WFDC3, LSAMP, TYRO3, RNASE1, PSMB9, CTSG, DDT, TIMP2, ELANE, NECTIN2, LCN1, H3-7, LGMN, PEPD, PON1, UGP2, FA2H, TCL1A, COPG2, DSC3, DHX9, RPS16, SKP1, TPK1, TRPM2, CGGBP1, DDAH2, CKB, ANXA4, CD248, PAPPA2, PGC, IST1, FBN1, LYVE1, CADM4, PGA3, CTTN, H2AC20, CYCS, ARF1, FN1, F9, LYZ, SLC4A1, DSC2, FAM3C, EGF, VPS13A, HSPA5, KLKB1, CAMP, AHSG, CPA1, CTSC, SERPINA6, FCN3, HSD11B2, SAA2, KNG1, CD5L, H1-2, CD209, SPRR3, LTBP2, DNASE1, FLNB, F13A1, H2AX, LAYN, ECM1, LY6H, MSLN, PSMA2, MPO, KITLG, ICAM2, APOC4, JUP, MSN, PLSCR1, S100A10, CHGA, PSAP, APOM, LGALS3BP, DLST, ROBO4, GPX1, TUT4, HBD, AMBP, CDH6, MMP7, NUCB1, CDHR5, GSTA1, ZGRF1, NECTIN4, GLRX3, CEACAM8, ANXA5, BLMH, PLEKHM2, SERPINB12, MUC1, YWHAB, ALDH1A1, NPEPPS, CTSV, ISG15, PVR, IGFBP6, ZG16B, CFI, TTN, LBP, GRN, OPRPN, AZGP1, OMD, NEU1, MYL6, ANPEP, TFRC, GMFG, DPEP1, CD302, PDXK, BDH2, CTSL, HSPA9, PHPT1, HNRNPK, SPRR1A, ESD, HAAO, SERPINC1, PKP1, BANF1, BTN2A1, ACTN2, PRDX3, CAT, COPG1, CSTB, NTM, GAA, FSIP2, PCDH12, PDLIM3, CTSA, ERAP1, NME2, TGM5, ATP5MF-PTCD1, GGT6, REG1A, LRP2, GPRC5B, RPS12, POF1B, DHRS2, LCORL, NCAM1, IGFBP1, SERPINF2, KCTD12, ATP5PO, GLG1, GPRC5C, SPP2, MDH1, HLA-C, GPLD1, CAB39, A1BG, H2BC26, PDCD6IP, S100A9, APMAP, RNASE3, KPRP, AQP2, HYDIN, SIAE, HSPA1L, ACYP2, IQGAP1, CHIT1, RAP1B, DSG1, S100P, THY1, PECAM1, SOD2, ACP2, SCGB2A1, OSCAR, DECR1, ATP6AP2, CTSZ, SPTAN1, FABP1, BLVRB, S100A16, YWHAE, PGLYRP2, MYH7, CIAO2A, PITPNA, KRT18, HEXA, CTSD, LPA, NDUFV1, CLCA4, LTF, ACTG1, IGFALS, OGN, SLC44A4, GLOD4, NPC2, AHNAK, ITIH4, CD7, CADM1, CDH5, RBP4, RTN4RL1, GPC3, NT5C, COL6A1, ELOB, ATRN, PGAM1, PCSK9, B4GALT1, CA1, FBLN7, COTL1, TMEM106B, MFAP4, EEF1G, TKFC, EPHB4, CALML5, GMFB, ACP3, ENO1, EVPL, SLURP2, MPST, C6orf120, AXL, HMCN1, SERPINA5, UPK2, PLA2G15, PGK1, INHBC, CRB2, FGG, ANP32B, CPM, QPRT, DBI, C9, CP, OPCML, GCHFR, MASP2, COPB2, RPS18, ANP32A, PLG, OGFOD3, LAMP2, GALNS, SCRN2, PGLYRP1, NCCRP1, TSLIG1, CSTA, SERPINB1, GRB2, CEACAM6, GALM, PCBD1, GUCA2B, B3GAT2, S100A1, CPE, PF4, AKR1A1, MZB1, PDXP, C16orf46, ANTXR1, C6, LAIR2, PTBP1, CDH1, SERPINA10, ANXA2, HBB, LGALS1, COL4A2, ARPC3, CILP2, APLP2, GGH, ACTA1, VTN, CASP14, PSMB5, PTH2R, SMIM22, CNDP1, HEBP2, C7, UBE2V1, TRHDE, PRDX2, COL6A3, ECI1, NECTIN1, PIGR, LCN2, B4GAT1, PHB2, CSPG4, MAN2B1, NHLRC3, GON4L, PTGDS, JCHAIN, CDHR2, SUMO2, SH3BGR, ESAM, FLNA, C1S, SOD3, PTMA, PREX1, TPI1, CD9, GM2A, PCNA, ERO1A, BGN, C1QA, TMEM198, RETN, SLC3A2, MCM3, CBR1, PRG2, HBG2, DSG2, SERPING1, FBLN5, B2M, GDF15, SDC1, C1QB, LAIR1, IGLL1, MINPP1, ENPEP, ATP5PD, HEXB, ARG1, BPNT1, GLA, AMY1A, QPCT, MAN2B2, FGL1, ADIPOQ, CEACAM1, L1CAM, TWSG1, IGFBP2, IL1RN, FABP6, HSP90AA1, PACSIN2, TTR, CHD6, CRP, FBP2, ISLR, CADM3, CD55, PLD3, ACE, HSPA1B, CALML3, SHBG, LGALS7, PSMA6, BASP1, CTSS, NUTF2, ACO2, ACO1, ENTPD5, TMBIM1, APOL1, MMP9, RTN4RL2, HABP2, GC, FKBP1A, FCGR3B, CEL, SCPEP1, CA3, REG1B, ANXA11, FDX1, ALDOA, SMPDL3B, CST1, ABRACL, SRI, ANGPTL2, DSTN, WASHC2A, SPARCL1, SERPINA7, F7, S100A11, FTL, DNASE2, MMRN2, BCAP29, SPA17, PVRIG, CREG1, AGT, SERPINA11, NALCN, FABP2, IDH1, TPP1, SERPINE1, CST4, DBH, FETUB, APOF, RAPGEF6, CPN1, RTN3, CSF1, MDH2, IDH2, A2ML1, S100A7, PSMF1, PDCD6, SLC25A5, GPX3, LDHA, ERN1, NHERF1, PRSS3, LMNA, BOLA2, S100A14, TGFBI, P4HB, GPI, CD177, IK, ADGRG1, APOA2, SERPINA1, CD33, SH3BGRL3, RNASET2, MTPN, TXN2, HAL, GSDMA, CD300LG, GNS, IGSF8, HSP90AB1, LSM2, CD300E, ENDOD1, SIRPB1, IGFBP5, NUDT1, APOH, UBA1, SH3BGRL, MBL2, ADH1B, PLXDC2, F12, CALR, PLTP, TGM3, C8G, GOLM1, SEMG2, PFKM, PPIB, NUDT16, TUBA1C, SCEL, LYPLA1, GP1BA, SPTLC2, C1QC, PCOLCE, KPLCE, HSPA8, EFNB1, APP, PLAU, HSPE1, MYOC, ZC3H14, S100A8, VSIG4, KLK1, PDGFRB, MPHOSPH10, RUNDC3B, BAX, NEO1, RARRES2, RPS7, PIP, CALB1, CD163, FGB, R3HDM2, ACTB, FABP4, RIDA, HDDC3, APCS, HP, ITIH2, EHD4, PGLS, GAPDH, SDHA, ORM2, ARSA, ENOPH1, SMIM24, GLB1, MYO9A, TAGLN2, EFEMP2, CA12, SPP1, PGD, PDCD1LG2, CFHR2, SCGB1A1, GNG12, GPC1, TXNDC5, ARSF, ADH4, MANSC1, POLR2H, MIF, SPRYD4, MAN2A1, RBP2, HLA-A, ROR2, LACRT, HSPG2, GCSH, C8A, CRNN, PPIC, BCAM, PTGR1, PKM, HINT2, VDAC1, IGF2, MEGF8, CARD10, LY6D, DSC1, PDLIM5, RNASE2, H2AC6, CFD, GNB1, TF, CST2, DPT, HADHA, MELTF, DDAH1, GLRX, PTPRS, GPR180, SAA2-SAA4, SERPINA4, APOA5, H4C1, LILRB4, FGA, CDH16, C4BPA, FLNC, RAB6B, COL15A1, F13B, PCK1, RELT, ULBP2, MGAM, MED1, ITGAM, AOC1, PRG4, FCGR3A, TYMP, F2, CPN2, C8B, CTSO, MXRA5, SOD1, RPL11, ITIH3, TMEM132A, GP6, H2BC13, EFEMP1, SERPINB3, SAA1, MIEN1, EZR, CD84, LAMB1, C3, WARS1, MTR, SGCE, VCAM1, MME, GNB2, PPIA, MXRA8, CTSH, LOC102724971, NEGR1, CEACAM5, PFN1, ATP5F1A, MYOT, VILL, PROS1, PTPRG, SELENBP1, FABP3, SUSD2, SERPINF1, VCP, C1R, VMO1, IL6ST, FAH, APOA1, SLC4A2, PSME2, CDH13, PPT2, IFI30, VPS29, RBM39, PSMA5, SERPINI1, ORM1, PRTN3, WFDC2, H3-3B, PYGL, C8orf82, GOT1, NID2, SFN, DPP4, BID, ACTBL2, SCRN1, PDZK1, SGSH, SNX31, DNPH1, NAGLU, PTX3, CFP, PARK7, HRG, CALM2, HIBADH, CYB5A, C2, LCAT, PNPLA8, HK3, COLEC12, CLIC3, CYRIB, NSF, CZIB, ASS1, DCAF5, MCAM, HM13, ACAT1, F11R, SERPINA3, APOA4, PRSS2, UCHL3, PCDH1, ALDOB, FABP5, HPX, TFF2, ARHGDIB, PRKCSH, PSMB2, VWF, SERPINB4, HGFAC, ELOC, NAXE, CMPK2, CLIC1, C4orf54, PPBP, VASN, ARF4, COL18A1, SELENOP, ITIH1, GGACT, UBE2L6, ICAM1, CNGA3, BCHE, GOLGA4, CIAO1, CLU, MST1, VCL, LRP1, DEFA3, ERH, PLAUR, S100A12, ATP5F1C, CANX, HSPD1, PROC, OLFM4, PROCR, IFITM2, VIM, OGDH, AMY2A, APOC1, ADAMTS1, MUC17, HBG1, C16orf89, AK2, BTD, HEG1, PZP, BKGD, ARAP1, TOM1, PUDP, BSG, AZU1, PDIA3, DCD, LGALS3, SERPIND1, PRNP, DPP7, SEMG1, EIF6, IGFBP3, EPPK1, CUTA, HSPB6, CKM, MASP1, SPATA31H1, VWA1, PSMB8, MYH9, CARD9, TUBB4B, SDCBP, FBLN1, C4B, ICOSLG, GUCA2A, SUCLG2
